Paper: PMC10707078
Source: Rummagene, which extracts columns of genes from supplementary tables. Genes are given as human symbols even where the study used another organism, and not in the table's order.

Column: materials-16-07271.nxml--Mixing_Process
Caption: three standard deviations were eliminated. The ANOVA results for each characteristic are shown in **Table 5**  ANOVA results (parameterisation with sigma constraints)MSPCMTPTBTPT*BT
Genes (5): BTN1A1, F2, MCAT, MTR, PC
